Source: Rummagene, which extracts columns of genes from supplementary tables. Genes are given as human symbols even where the study used another organism, and not in the table's order.

Genes (5): C2 C3 C4A C5 C6
Column: animals-11-01607.nxml--Cycle
Caption: of 600 s, with a peak value of 336 s (56% of the maximum, **Table 1**)  Overview of the recorded activity cyclesC1C2C3C4C5C6

Paper: PMC8229398
